Gene lists read by software from the paper's tables and supplementary files (Rummagene). Names were converted to human gene symbols, whatever the organism studied; row order is not kept.

Genes (7): TBP, TNFAIP6, HAS2, PTX3, PTGS2, B2M, GDF9
Column: 12958_2018_388_MOESM1_ESM.docx-1-Gene_Name
Caption: severe sperm morphological abnormality such as dominantly macrocephal or globozoospermic sample or cryptozoospermia, ≤ **1**  Table S1. Patients’ characteristics and outcomes. Table S2. Oligonucleotide primer sequences used for real-time PCR in this study. Table S3. Separate analyses of CC expression of the studied genes regarding clinical variables and implantation. (DOCX 20 kb)

Genes (6): PTGS2, HAS2, AMH, GDF9, TNFAIP6, PTX3
Column: 12958_2018_388_MOESM1_ESM.docx-2-Unnamed_0

Paper: PMC6054838
